Paper: PMC10331933
Source: Rummagene, which extracts columns of genes from supplementary tables. Genes are given as human symbols even where the study used another organism, and not in the table's order.

Column: zcad034.pdf-3-Unnamed_1; zcad034.pdf-13-Unnamed_2
Genes (12): APC, BCL2, CREBBP, DNMT3A, EP300, GNAS, KMT2D, KRAS, NF1, POLD1, SF3B1, SMAD2
